Gene lists read by software from the paper's tables and supplementary files (Rummagene). Names were converted to human gene symbols, whatever the organism studied; row order is not kept.

Genes (14): NFKB1, CCL2, TP53, VEGFA, VCAM1, GAPDH, RELA, ELN, CXCL8, ICAM1, MMP1, MMP2, COL1A1, IL6
Column: Table_1.DOCX-0-Gene
Caption: an AriaMx Realtime PCR system (Agilent Genomics, Santa Clara, CA, United States). All primer (**Supplementary Table S1**)  Details of specific primers and targets used in real-time qPCR experiments  Click here for additional data file

Paper: PMC6456658
